Paper: PMC12397308
Gene lists read by software from the paper's tables and supplementary files (Rummagene). Names were converted to human gene symbols, whatever the organism studied; row order is not kept.

Column: 41598_2025_Article_17371.nxml-Table_4-Target_genes
Genes (45): BCL2, MYC, CXCL12, GAS1, HIF1A, TP53, TGFBR1, FOXO3, NANOG, BECN1, CDKN1B, TGFB2, CRKL, RUNX3, ATG5, MYB, CXCR4, NFKB1, CDKN1C, CCND1, CBL, ERBB2, FOXO1, E2F1, PTK2B, SRC, BCL6, ABCB1, KRAS, CDKN2A, APC, STAT3, FOS, ATM, MEF2C, VEGFA, EGFR, SMAD3, RUNX2, RUNX1, E2F3, MAPK1, PTEN, AKT1, TGFBR2

Column: 41598_2025_17371_MOESM2_ESM.xlsx-Sheet1-miRNA-target_genes_HU_naive_new_vs_BC_CML_patients
Genes (106): FKBP1B, PCBP2, ATG7, SMAD4, IGF2BP3, AIP, CACNB3, IL6R, IMPA1, INHBB, PDGFRB, YY1, CCND1, IMPDH2, KLB, GALNT7, DGUOK, PPP1R10, E2F1, EPHA5, NUMB, WNT1, SIRT1, RAD51, MAP2K1, STMN1, L1CAM, MTA2, NOTCH2, SRC, RCAN1, CDK6, ACSL1, ATG4C, POU5F1, KDM4A, CDC25A, CDKN2A, DMAC2L, CCL22, FUT8, HDAC1, RICTOR, MET, KCNH2, KIT, PPARA, BMP7, SOX2, AKT1, TGIF2, KLF4, BCL2, ACSL4, AR, NAMPT, ERBB2, TP53, CCNE2, E2F3, JAG1, MAGEA12, MYC, HMGB1, SNAI1, CCND3, GAS1, MYCN, ULBP2, CDK4, IFNB1, MYB, MDM4, BIRC5, KCNH1, CD44, LEF1, KLF12, ATG5, VEGFA, BECN1, SIRT7, PEA15, NOTCH1, AGTR1, GDF5, LDHA, DLL1, FLOT2, MAP3K9, PDGFRA, NANOG, CEBPB, PIK3CG, SPI1, BAX, HNF4A, STX1A, NR4A2, SYT1, FOS, FOSL1, AXL, FOXP1, AXIN2, PPP1CC

Column: 41598_2025_17371_MOESM2_ESM.xlsx-Sheet1-Unnamed_1
Genes (74): BECN1, PDGFRB, ACAT1, POU2F2, STAU1, NF1, CUL4A, CXCR4, REST, CREB1, SIRT1, NOTCH2, KLF17, ATG5, GRN, IGF2BP1, MYOCD, TM4SF1, IL6, NR2E1, VIM, UHRF1, NFKB1, XRN2, HES1, DYRK1B, FOXP1, CAMKK2, STMN1, BCL2, KPNB1, TNFAIP8, CCND1, SRF, FOXO3, STARD13, BCL6, BCL2L11, HDAC4, ABCC1, GALNT4, SOCS5, DICER1, ETS1, CCNG1, RUNX1, ID2, RAP2A, NRP1, GSK3B, CHMP2B, PRDM1, PRKAA1, RAB34, IGF2BP3, GDNF, SRSF1, NTRK3, ZC3H12A, DKK1, MTHFD1, AP3B1, BACE1, TGFBR2, NOTCH1, ELAVL1, FOXO1, MMP13, SOX7, PPARA, CDX2, TGFBI, CDH1, CBX7

Column: 41598_2025_17371_MOESM2_ESM.xlsx-Sheet1-Unnamed_2
Genes (72): ELMO2, HOXB5, RND3, RHOA, SMAD2, SEPTIN7, RAB18, CREB1, FN1, ERBIN, E2F3, MATR3, DNMT3B, MSN, BMI1, IKBKB, ZEB2, WDR37, BCL2, BTC, EZH2, JUN, FLT1, CDKN1B, LOX, KLHL20, CCNE2, KDR, ZEB1, SUZ12, MAPK7, BAP1, NOTCH1, RASSF2, FOXG1, SEC23A, RERE, ZFPM2, DNMT3A, RAB23, RNF2, WASF3, FSCN1, QRSL1, OXR1, ETV5, VEGFA, WNT1, CRKL, HNRNPA3, HFE, ROCK2, MYB, FERMT2, DNMT1, VAC14, SHC1, PTPN12, DLC1, PIN1, GATA4, RAB21, LDHA, ADAM12, ATG12, ETS1, SP1, RAB3B, XIAP, PTPRD, PHLPP1, CD274

Column: 41598_2025_17371_MOESM2_ESM.xlsx-Sheet1-Unnamed_3
Genes (62): YAP1, FSTL1, PHLPP2, THRB, HOXA10, TFPI, APC, CDC27, SEMA6A, GSK3B, FOXO1, ABCA1, RARA, WEE1, PINK1, NFE2L2, HIPK2, PSAP, WDR77, SMAD5, MAPK14, SLC6A8, SMAD4, IGF1, HMGCR, PHB1, DPYD, SP4, HIF1A, SPRY2, RXRA, PLAG1, IFNG, TP53, YWHAZ, SLC7A11, PPARG, LAMP2, KRAS, GATA2, SEMA7A, MRC1, PAX3, ZBTB10, LDLR, SFRP1, MAP2K4, SP1, TRIM27, BTG2, SMAD2, WNK1, GRB2, CCND1, DKK2, EGFR, MET, PIK3CG, GATA3, PRKAA2, FBXW7, SP3

Column: 41598_2025_17371_MOESM2_ESM.xlsx-Sheet1-Unnamed_4
Genes (59): BECN1, LIN7A, TMEM54, FZD4, SMARCA2, CLTC, EDN1, HK2, CDH1, JAG1, HIF1A, PDE4D, CDKN1C, KRAS, FZD6, TGFB2, CDH2, ARHGAP12, CTSC, ERBB2, SLC27A1, HSPA5, EZH2, PIAS3, MAFB, CCR7, PTGS2, JUNB, LDLR, ACVR1B, ETS1, TGFBR1, NFKB1, SETD2, MAP4K3, LIF, CD44, PIK3CD, PSMD9, RAB21, ERBB3, SMAD4, ERN1, ITGA3, KL, SIRT1, SMAD3, NECTIN1, VEGFA, GSK3B, WNK1, SNAI1, ATF6, DNAJA4, DDR1, RND1, CAV1, GPR78, IKBKB

Column: 41598_2025_17371_MOESM2_ESM.xlsx-Sheet1-Unnamed_5
Genes (45): CCNG1, PHB1, EGFR, FZD7, RET, NR5A2, HIP1R, SMAD2, VDR, TGFBR1, VEGFC, MFF, PSAP, THBS1, SHC1, ADORA2B, EYA4, TRAPPC2B, DPYD, LDLR, CCNA2, PPARG, NOTCH1, CDH11, MMP13, HMGB3, PINK1, CYP1B1, CREB1, CCNT1, PAX3, FOXO1, SEMA6A, KHSRP, THBS2, RUNX1, FOXJ3, MET, WEE1, ST14, PLK2, CRISP2, NR2F2, ABCA1, CDH5

Column: 41598_2025_17371_MOESM2_ESM.xlsx-Sheet1-Unnamed_6
Genes (44): MTDH, RUNX2, BMI1, MYC, ESRRG, CDK6, USP14, FH, NOD2, TFRC, VEGFA, GNAI1, POLR3D, MAPK1, NPR1, CRKL, KITLG, HOXA10, NRP1, MCL1, ABCG2, FOXM1, HMGB1, IGF1R, ARPP19, CTNNB1, AR, PDCD4, TRPC5, YWHAZ, ARF1, RAB14, SUZ12, PTEN, VIM, PBX3, FAS, NFATC3, ITGB3, RAC1, VDAC1, TAC1, BANP, RAB11A

Column: 41598_2025_17371_MOESM2_ESM.xlsx-Sheet1-Unnamed_7
Genes (43): PAK2, AKT2, CXCL12, EZH2, ESRRA, CTBP1, MET, TGFB2, SP1, TRIM13, KLF12, CDC42, NCOA2, MTDH, PXN, NCOA3, PRKAA1, TBX3, KLF4, MED1, YBX1, KIT, KDM2A, CDK6, RORA, MITF, KDM7A, MT-CO2, KDM4A, MYO1C, CALN1, BMP7, RASGRF1, MSI1, PTGS2, KDM5B, KDM1A, SERPINA3, FMNL2, CUL4A, EGFR, E2F6, CSE1L

Column: 41598_2025_17371_MOESM2_ESM.xlsx-Sheet1-Unnamed_8
Genes (42): COL4A2, HOXA1, FOXN3, CPEB2, P4HB, MRE11, HIF1A, THSD7A, ISCU, NCAM1, SDHD, IGFBP3, EHD2, STMN1, MCM3, BNIP3, ALDH5A1, BTK, LDHA, ATG7, HIF3A, RAD52, DDAH1, E2F3, TWIST1, HOXA9, NPTX1, BDNF, PTBP3, PIM1, KCMF1, EFNA3, COXFA4, MNT, FGFRL1, INPP5A, PTPN1, LDHB, VMP1, TFRC, SH3BGRL, PLK1

Column: 41598_2025_17371_MOESM2_ESM.xlsx-Sheet1-Unnamed_9
Genes (43): SP3, CDC27, FOXO3, CXCL2, IL6, MAFB, STAT3, E2F1, FBXW7, CHUK, PRDM1, POLR3G, CARM1, STMN1, ATM, CYB5A, CFTR, RHOB, NFIX, SP1, ABCB1, PAX6, HSP90B1, NLRP3, LIF, NFIA, HAX1, ZEB1, SLC2A4, ECT2, FOXO1, CAPRIN1, STAT5A, EPB41L3, TOX, PTBP2, SCARB1, TAL1, PARP1, IGF1R, CDK2, MEF2C, STAT1

Column: 41598_2025_17371_MOESM2_ESM.xlsx-Sheet1-Unnamed_10
Genes (40): CPD, MAP2K3, SRGAP2, QKI, MEF2C, POR, PTEN, TP53, PSMD10, ARL2, CTNNB1, CCL5, BIRC5, HDGF, PLXNB1, NRAS, BCL2L11, BAX, EZH2, JAG1, RAB15, XBP1, CADM1, MAPK1, UBE2I, ASF1B, ING4, GALNT7, CDK6, PAPPA, MAPK8, BCL2L2, PIM1, TWIST1, FGFR1, LTF, SEMA4D, GSR, SRGAP1, CD274

Column: 41598_2025_17371_MOESM2_ESM.xlsx-Sheet1-Unnamed_11
Genes (39): PIK3R1, E2F3, SIRT1, RICTOR, EPHB1, MTOR, LIN28A, SNAI2, ADORA2B, WEE1, SOX2, EPHB2, IGF1, RXRA, SUZ12, SREBF1, PTEN, TGFBR1, NTRK3, SMAD2, SNAI1, BAX, BMI1, NANOG, CTDSP1, PDK1, FBXW7, NEK2, ABCA1, KLF4, POU5F1, SREBF2, SPTAN1, RET, VEGFC, EGFR, MAPK14, CSF1, RELN

Column: 41598_2025_17371_MOESM2_ESM.xlsx-Sheet1-Unnamed_12
Genes (37): CCN2, IGF1R, LASP1, PRDM16, RFFL, PDLIM5, MCL1, ZEB1, CACNA1C, ARPC5, CASP9, NGFR, UBA2, ERBB2, PNP, HCN2, NR2C2, SGMS2, RGS3, SOX4, FSCN1, CDC42, MMP14, VEGFA, GSTP1, RBPJ, BCL2L1, SP1, MSN, ANXA2, KCNH2, LDLRAP1, IGF1, COL1A1, TAGLN2, VKORC1, EGFR

Column: 41598_2025_17371_MOESM2_ESM.xlsx-Sheet1-Unnamed_13
Genes (34): YAP1, ELAVL4, YWHAZ, STAT3, IGF1R, SEC23A, C1QBP, RHOA, KLF4, MYCN, CTNNB1, USP1, MTPN, YY1AP1, TIMM8A, PHLPP1, JAK2, LDHB, MTDH, KCNQ2, ERBB2, TP53, LRP5, PLAG1, ADIPOR2, RUNX3, DEPTOR, PIK3CA, RASD1, FZD8, SP1, MAP3K8, PDK1, MAPK3

Column: 41598_2025_17371_MOESM2_ESM.xlsx-Sheet1-Unnamed_14
Genes (34): IL6, PTEN, DAPK1, SERPINB5, CDK6, NFIA, NOTCH2, SIAH1, GRN, AXIN2, ARNT, CDC42, SH3GL2, JAK1, LIN28A, CDK8, CAV1, SNCG, LATS2, VEGFA, KLF4, HMGA2, NF1, MYB, AGO1, SALL4, FBXW7, DICER1, CLOCK, PLAG1, HIF1A, FOXO1, RAD51, BACE1

Column: 41598_2025_17371_MOESM2_ESM.xlsx-Sheet1-Unnamed_15
Genes (34): PPARA, PAX6, CSMD1, KL, PDCD4, TRA2B, AKT1, NRP2, MBNL1, NF1, CDKN1A, NCOR2, HOXB3, GP1BA, KLF4, TIAM1, PIK3CA, PTEN, ZEB1, NOTCH1, RSRC1, BCL2L11, TPM1, NR4A3, MAPRE1, SRSF1, MBNL2, TFAP2C, CREB1, TP53, MBNL3, SDC1, CDKN2A, PIEZO1

Column: 41598_2025_17371_MOESM2_ESM.xlsx-Sheet1-Unnamed_16
Genes (34): EPHB2, TRIM29, MCM10, SREBF1, HMGA1, PLAC8, SREBF2, SCARB1, MYC, CAMK4, CASP14, RHOA, VEGFA, TGFB1, DNMT1, STIM1, SLC8A1, SIX1, IGF1R, AQP3, ATR, AR, CDK6, ARC, NTRK3, COL1A1, CDC42, NFATC3, ABCG4, SMAD7, DUSP4, EZH2, TG, IL10RA

Column: 41598_2025_17371_MOESM2_ESM.xlsx-Sheet1-Unnamed_17
Genes (32): SPRY1, CCNA2, TJAP1, CCNB1, TLN2, IRAK4, SLC2A1, KLHL11, BDNF, CRK, AGO2, MUC13, JPT1, HBEGF, SIRT1, SOX6, CDKN1A, SOX4, FOXO1, YY1AP1, RASA1, SOX5, PIK3R3, ARHGAP32, SPRED1, RB1, EGFR, GDF5, MAPK1, SMAD2, RAF1, MMP9

Column: 41598_2025_17371_MOESM2_ESM.xlsx-Sheet1-Unnamed_18
Genes (32): COL1A2, PDE4A, ULK2, EPHA2, FH, CCN2, GATA4, ABCA1, IGF1, TLR4, LARP1, NR2C2, TRAF5, NAMPT, MT-CO2, IGF1R, RB1, JAG1, ST8SIA4, HAS2, CDK6, PLOD2, CHORDC1, ARL4C, EZH2, CCNE1, SMAD1, TAB1, PTGS2, PTEN, KPNA2, USP9X

Column: 41598_2025_17371_MOESM2_ESM.xlsx-Sheet1-Unnamed_19
Genes (32): CUL2, CDX2, WEE1, ANLN, SMAD7, PIAS1, SIAH1, CCNF, TGFBR3, MYB, SOCS6, FGFR1, HIF1A, ITPR1, KDM5B, PTCH1, PLAG1, KIF23, NFIA, CCNE1, CCND3, CDC25A, SMAD3, FASN, ATF6, CDC14A, CHEK1, FGF2, MAP2K1, CDK6, CCND1, SPI1

Column: 41598_2025_17371_MOESM2_ESM.xlsx-Sheet1-Unnamed_20
Genes (31): CEBPD, SMAD5, HTR1A, ROCK1, E2F1, PPM1E, APC, RBAK, ROCK2, NR3C2, KLF8, SIAH1, ESRRA, PHLPP2, TXNIP, BCL2, IRS2, RUNX2, MYC, VLDLR, EGFR, KLF4, SLC6A4, PTK2, STAT6, DAPK2, FOXO1, PTPRD, BMPR2, JAK2, HOXA10

Column: 41598_2025_17371_MOESM2_ESM.xlsx-Sheet1-Unnamed_21
Genes (31): TMEM64, SIRT1, VHL, RRAS2, G3BP2, SRC, CCNG1, RGS5, PTK2B, CHUK, ETS1, RUNX2, PLAU, PRAP1, PTEN, NOTCH1, TAB3, ZEB1, PRKACB, GJA1, MET, ATG12, TAB2, HMGB2, CA2, VCAN, MARCKS, TGIF1, NOTCH2, HMGA2, PRDX3

Column: 41598_2025_17371_MOESM2_ESM.xlsx-Sheet1-Unnamed_22
Genes (31): EPN2, RASA1, SOX4, BRCA1, TRIM29, DKK1, TNC, PARP1, SOX17, MYC, POU5F1, RUNX2, IGF1R, MAPK1, ARPC5L, BCL2L2, DAAM2, UBE2F, FOXA2, BIRC5, CXCR4, TCEAL9, ID4, FMNL3, RB1, CRKL, LRG1, SP1, PTPRN2, ROCK1, ZEB2

Column: 41598_2025_17371_MOESM2_ESM.xlsx-Sheet1-Unnamed_23
Genes (30): DICER1, MAP2K1, CHEK1, RPS6KB1, CDK4, MACC1, ESRRA, BTRC, KCNN4, WNT7A, CCND3, HDGF, SMAD7, PBX3, RAF1, E2F3, BCL2, MTOR, IGF1R, AMOT, RUNX2, EIF4E, TWIST1, CDC25A, SSRP1, SMURF1, CCNE1, BIRC5, IKBKB, WEE1

Column: 41598_2025_17371_MOESM2_ESM.xlsx-Sheet1-Unnamed_24
Genes (28): MAZ, CDK6, NOTCH1, HDAC8, HNF4A, ITPR1, CAPN6, RRAS, FOS, GMNN, BCL2, MYC, CDC25A, E2F3, CDK4, CRIP2, POU2F1, TSEN15, CREB5, MET, MYCN, CCNE2, LEF1, SIRT1, FLOT2, HDAC1, CCND1, MAP2K1

Column: 41598_2025_17371_MOESM2_ESM.xlsx-Sheet1-Unnamed_25
Genes (28): RUNX1, PIAS3, NR3C1, TBPL1, MEF2D, CCN2, HIF1A, NEDD9, DICER1, PTEN, NCOA3, PHLPP1, CDK19, IRF2, TNFAIP3, DNMT1, TGFBR2, STK4, ESR1, HSF2, NEO1, SMAD4, NR1I2, ATM, SDC4, SMAD2, BCL2, SMAD3

Column: 41598_2025_17371_MOESM2_ESM.xlsx-Sheet1-Unnamed_26
Genes (20): PTEN, BCL2L11, NCOR2, CHL1, SERPINE1, MMP14, ACTG1, PIK3CG, MAPK8IP1, GP1BA, USF2, BDNF, EPHA4, BTRC, HOXA1, MAP3K7, NOD2, BCL6, TRA2B, SRSF1

Column: 41598_2025_17371_MOESM2_ESM.xlsx-Sheet1-Unnamed_27
Genes (20): AKT1, TOB2, CDK1, LEFTY2, MBD2, TAC1, BMI1, CDK4, NR2F2, SDC1, CDKN1A, NANOG, DAZAP2, CCND1, PTEN, ABCA1, GAB2, MAP3K1, CDK2, LEFTY1

Column: 41598_2025_17371_MOESM2_ESM.xlsx-Sheet1-Unnamed_28
Genes (17): AGO2, INPPL1, SND1, GAS1, AKT2, ZFPM2, EZR, PDGFB, PKM, SOX7, BCL2, PRKCB, AKT1, NFATC2, TNFAIP2, MYC, PLPP3

Column: 41598_2025_17371_MOESM2_ESM.xlsx-Sheet1-Unnamed_29
Genes (17): MAP3K2, CSNK2A1, RELA, ABCB1, HIF1A, TWIST1, P2RX7, SETD2, PTTG1, GJA1, NCSTN, AKAP12, PAK5, FGF2, XIAP, VEGFA, FOXO1

Column: 41598_2025_17371_MOESM2_ESM.xlsx-Sheet1-Unnamed_30
Genes (15): MYB, RAD51, PLAU, CCND1, MCL1, PRAP1, ETS1, NF1, MAX, KIT, KRAS, ESR1, YWHAZ, SMAD3, SHMT2

Column: 41598_2025_17371_MOESM2_ESM.xlsx-Sheet1-Unnamed_31
Genes (15): GRB10, TAF9B, HES1, NLK, HIF1A, ERBB2, SIRT1, PODXL, SETD2, ITGA3, JAG1, DDR1, CCNL1, KIT, SET

Column: 41598_2025_17371_MOESM2_ESM.xlsx-Sheet1-Unnamed_32
Genes (14): TGFB1, GPR55, HDAC4, HDAC6, REPS2, RUNX1, CALN1, CDC6, MITF, HDAC5, TGFBI, DDB2, NOMO1, RB1

Column: 41598_2025_17371_MOESM2_ESM.xlsx-Sheet1-Unnamed_33
Genes (13): PTEN, ZEB1, SIRT1, NFE2L2, CLDN1, TP53INP1, SOCS1, HIF1A, TGFB2, BACH2, SMAD3, RAC1, TGFBR2

Column: 41598_2025_17371_MOESM2_ESM.xlsx-Sheet1-Unnamed_34
Genes (13): MBNL2, ATG5, BMI1, TUSC3, TP53, SNAI1, MYBL2, P4HA1, CASP3, NOTCH1, MBNL3, UBE2I, MBNL1

Column: 41598_2025_17371_MOESM2_ESM.xlsx-Sheet1-Unnamed_35
Genes (12): NOTCH2, FSCN1, FGF1, GLI1, PKM, SP1, NOB1, CD274, BCL2L1, MSH3, NOTCH1, CD9

Column: 41598_2025_17371_MOESM2_ESM.xlsx-Sheet1-Unnamed_36
Genes (12): MAP3K5, RUNX3, BCL2L11, SNIP1, MEOX2, SERPINE1, UVRAG, PTEN, SMAD4, NKRF, CDC14A, TIMP2

Column: 41598_2025_17371_MOESM2_ESM.xlsx-Sheet1-Unnamed_37
Genes (12): CCN1, MECP2, CEMIP2, VEZT, NOTCH1, CDK6, XBP1, SLC7A6, THBS1, NFATC3, RUNX2, BECN1

Column: 41598_2025_17371_MOESM2_ESM.xlsx-Sheet1-Unnamed_38
Genes (11): VEGFA, CAPRIN1, BDNF, CXCL12, CDK6, LASP1, PDE7A, CDK4, MET, EGFR, TAGLN2

Column: 41598_2025_17371_MOESM2_ESM.xlsx-Sheet1-Unnamed_39
Genes (11): FOXO1, MAP3K8, CPT1A, FOXM1, NF1, CTNNB1, TCEAL1, GADD45A, LIN28A, HMGA2, TGFBR2

Column: 41598_2025_17371_MOESM2_ESM.xlsx-Sheet1-Unnamed_40
Genes (11): ACVR1C, IGF1R, TTK, PIK3R1, AGO2, CASP8, SLC16A1, MEPE, ATG4C, CDK2, SRSF11

Column: 41598_2025_17371_MOESM2_ESM.xlsx-Sheet1-Unnamed_41
Genes (10): SMARCA5, N4BP1, IL1RAPL1, E2F6, SOX17, TP53, CASZ1, MPL, MT-CYB, ARHGDIA

Column: 41598_2025_17371_MOESM2_ESM.xlsx-Sheet1-Unnamed_42
Genes (10): BCL2, ACVR1, SHC1, KRAS, BAX, CCND1, IL6, PAX6, CDC25A, MAX

Column: 41598_2025_17371_MOESM2_ESM.xlsx-Sheet1-Unnamed_43
Genes (9): PPP1R10, PRDX3, VEGFA, IRF1, ATR, CCND1, TNFSF13, DIO1, IGF1R

Column: 41598_2025_17371_MOESM2_ESM.xlsx-Sheet1-Unnamed_44
Genes (10): TIMP2, CDKN1A, MMP2, PTEN, AKT3, PPARA, STAT3, MKI67, SMAD7, E2F1

Column: 41598_2025_17371_MOESM2_ESM.xlsx-Sheet1-Unnamed_45
Genes (10): CTTN, OTUB1, MTDH, PIK3R1, BMP7, FZD7, AKT1, PIM1, ILK, BIRC5

Column: 41598_2025_17371_MOESM2_ESM.xlsx-Sheet1-Unnamed_46
Genes (10): LOX, COL3A1, COL10A1, SERPINH1, PDGFRB, MMP2, SPARC, FBN1, COL4A1, COL4A2

Column: 41598_2025_17371_MOESM2_ESM.xlsx-Sheet1-Unnamed_47
Genes (9): CCND1, MAFB, PTEN, PDCD10, THRB, FGFR3, TACC3, BTK, SMAD2

Column: 41598_2025_17371_MOESM2_ESM.xlsx-Sheet1-Unnamed_48
Genes (9): KRAS, HMGA2, PTK2, TWIST1, MMP7, NOS3, FBXO11, MTA1, SIRT1

Column: 41598_2025_17371_MOESM2_ESM.xlsx-Sheet1-Unnamed_49
Genes (8): ITGA6, ATP8A1, FN1, CD38, MARCKSL1, ATP6AP2, COL4A1, NRIP1

Column: 41598_2025_17371_MOESM2_ESM.xlsx-Sheet1-Unnamed_50
Genes (8): TFAP2A, ERBB2, IGF2BP1, WT1, MTOR, PIK3R3, NLN, TP73

Column: 41598_2025_17371_MOESM2_ESM.xlsx-Sheet1-Unnamed_51
Genes (8): FOXO4, SIRT3, ATM, CDH1, CASP3, SMAD4, RBMXL1, CBX7

Column: 41598_2025_17371_MOESM2_ESM.xlsx-Sheet1-Unnamed_52
Genes (8): SUZ12, THBS1, MYC, KRAS, WNT5A, MAGI2, GRM3, BMI1

Column: 41598_2025_17371_MOESM2_ESM.xlsx-Sheet1-Unnamed_53
Genes (8): MICA, CXCL8, PFKP, MAP3K2, CCND1, EGFR, CD46, CDKN1A

Column: 41598_2025_17371_MOESM2_ESM.xlsx-Sheet1-Unnamed_54
Genes (8): SMAD4, CUL2, CLTC, EP300, RXRA, RAC1, TGFB1, EGFR

Column: 41598_2025_17371_MOESM2_ESM.xlsx-Sheet1-Unnamed_55; 41598_2025_17371_MOESM3_ESM.xlsx-Sheet1-Unnamed_15
Genes (7): HIF1A, TNRC6B, SMAD2, MDM2, CCN2, IGF1, ESR1

Column: 41598_2025_17371_MOESM2_ESM.xlsx-Sheet1-Unnamed_56
Genes (6): COL4A2, IER5, SDHD, MCM3, COXFA4, ALDH5A1

Column: 41598_2025_17371_MOESM2_ESM.xlsx-Sheet1-Unnamed_57
Genes (6): BCL6, CD276, CRMP1, HIPK3, TNF, FOXA2

Column: 41598_2025_17371_MOESM2_ESM.xlsx-Sheet1-Unnamed_58
Genes (6): CDKN1C, IL6R, RUNX2, MBD2, CDKN1B, ZNRD2

Column: 41598_2025_17371_MOESM2_ESM.xlsx-Sheet1-Unnamed_59
Genes (6): BMI1, BRD7, ROS1, TP53, TWIST1, ROCK1

Column: 41598_2025_17371_MOESM2_ESM.xlsx-Sheet1-Unnamed_60
Genes (6): FUT8, EIF4E, HDAC8, EI24, MUC1, ZEB1

Column: 41598_2025_17371_MOESM2_ESM.xlsx-Sheet1-Unnamed_61
Genes (6): TIMP2, HIF1A, ELAVL1, CDKN1A, ABCG2, PTEN

Column: 41598_2025_17371_MOESM2_ESM.xlsx-Sheet1-Unnamed_62
Genes (6): RAB27A, CASP3, CREB1, CASP9, EFNB2, MCL1

Column: 41598_2025_17371_MOESM2_ESM.xlsx-Sheet1-Unnamed_63
Genes (6): PIN1, CDK9, STAT3, HDAC1, AQP3, E2F3

Column: 41598_2025_17371_MOESM2_ESM.xlsx-Sheet1-Unnamed_64
Genes (5): FSCN1, MMP9, RHOA, EGFR, GDNF

Column: 41598_2025_17371_MOESM2_ESM.xlsx-Sheet1-Unnamed_65; 41598_2025_17371_MOESM3_ESM.xlsx-Sheet1-Unnamed_20
Genes (5): LRP1, BMI1, CD274, NRP1, SPRY1

Column: 41598_2025_17371_MOESM2_ESM.xlsx-Sheet1-Unnamed_66; 41598_2025_17371_MOESM3_ESM.xlsx-Sheet1-Unnamed_21
Genes (5): CASP3, IGF1R, CDK2, CTNNB1, MCM5

Column: 41598_2025_17371_MOESM2_ESM.xlsx-Sheet1-Unnamed_67; 41598_2025_17371_MOESM3_ESM.xlsx-Sheet1-Unnamed_22
Genes (5): SNX1, CDKN1A, CEBPD, CCND1, CELF2

Column: 41598_2025_17371_MOESM3_ESM.xlsx-Sheet1-miRNA-target_genes_HU_treated_new_vs_BC_CML_patients
Genes (85): KCNH1, NOTCH1, DMAC2L, KCNH2, IFNB1, WNT1, FOS, NAMPT, TP53, CD44, BMP7, CACNB3, JAG1, CEBPB, NR4A2, E2F1, CDK4, ERBB2, PEA15, IMPA1, NANOG, ACSL4, PPP1CC, INHBB, PIK3CG, ATG7, NUMB, SOX2, RICTOR, MAP3K9, KIT, GAS1, AKT1, CCNE2, LDHA, SMAD4, SIRT7, AXL, PDGFRA, GDF5, SYT1, MDM4, MAGEA12, POU5F1, PCBP2, HNF4A, MTA2, STMN1, PPARA, CDK6, MYC, BCL2, CCL22, IMPDH2, MYB, ACSL1, BECN1, MET, SNAI1, MAP2K1, DLL1, AR, YY1, SIRT1, FOXP1, AIP, SRC, KLB, RAD51, IL6R, RCAN1, PPP1R10, CDKN2A, E2F3, L1CAM, HMGB1, CCND1, FOSL1, BAX, BIRC5, TGIF2, NOTCH2, VEGFA, KLF4, STX1A

Column: 41598_2025_17371_MOESM3_ESM.xlsx-Sheet1-Unnamed_1
Genes (51): ADAM12, ETV5, RASSF2, DLC1, FSCN1, KDR, IKBKB, ERBIN, SUZ12, EZH2, CD274, HFE, DNMT3B, LOX, MYB, SP1, HOXB5, ZEB2, VEGFA, CRKL, WASF3, RAB18, PIN1, BMI1, HNRNPA3, MATR3, SMAD2, ATG12, XIAP, ZEB1, BCL2, PTPN12, NOTCH1, RAB21, ZFPM2, RERE, WDR37, FERMT2, ETS1, BAP1, SEPTIN7, WNT1, CDKN1B, LDHA, CCNE2, MSN, CREB1, RNF2, GATA4, RHOA, E2F3

Column: 41598_2025_17371_MOESM3_ESM.xlsx-Sheet1-Unnamed_2
Genes (48): ERBB2, PSMD9, SMAD3, ETS1, ITGA3, KL, JAG1, GSK3B, ERN1, LDLR, HIF1A, SNAI1, NECTIN1, HSPA5, TGFB2, MAFB, RND1, BECN1, KRAS, NFKB1, ERBB3, LIN7A, TGFBR1, DDR1, PTGS2, SLC27A1, EZH2, RAB21, ACVR1B, OSCP1, PIK3CD, IKBKB, SMAD4, CDKN1C, VEGFA, EDN1, PDE4D, FZD6, FZD4, WNK1, ARHGAP12, CCR7, CD44, GPR78, SIRT1, CAV1, ATF6, LIF

Column: 41598_2025_17371_MOESM3_ESM.xlsx-Sheet1-Unnamed_3
Genes (47): FOXO1, SMAD4, SP4, GSK3B, IGF1, MAPK14, SLC6A8, FSTL1, SP3, PLAG1, ZBTB10, DKK2, APC, SEMA7A, YAP1, LDLR, WEE1, RXRA, GATA3, SMAD2, WNK1, KRAS, WDR77, ABCA1, TFPI, MET, CCND1, SMAD5, HOXA10, MAP2K4, SFRP1, FBXW7, HIF1A, SP1, BTG2, SLC7A11, PHLPP2, TRIM27, EGFR, YWHAZ, PIK3CG, GRB2, CDC27, HMGCR, PRKAA2, TP53, PSAP

Column: 41598_2025_17371_MOESM3_ESM.xlsx-Sheet1-Unnamed_4
Genes (33): RICTOR, RXRA, NANOG, WEE1, MAPK14, SOX2, SMAD2, PDK1, KLF4, TGFBR1, SUZ12, BMI1, FBXW7, SNAI1, SPTAN1, BAX, VEGFC, SNAI2, ADORA2B, POU5F1, SREBF1, IGF1, SIRT1, EPHB1, EGFR, LIN28A, EPHB2, E2F3, ABCA1, PIK3R1, PTEN, CSF1, SREBF2

Column: 41598_2025_17371_MOESM3_ESM.xlsx-Sheet1-Unnamed_5
Genes (32): FOXO3, SP1, IL6, E2F1, STMN1, IGF1R, CDK2, CXCL2, NFIX, PTBP2, FOXO1, CYB5A, PARP1, LIF, ABCB1, SP3, MAFB, RHOB, PAX6, CDC27, POLR3G, ZEB1, CAPRIN1, HSP90B1, STAT1, ECT2, CARM1, ATM, SLC2A4, CFTR, FBXW7, STAT3

Column: 41598_2025_17371_MOESM3_ESM.xlsx-Sheet1-Unnamed_6
Genes (29): LASP1, TAGLN2, SOX4, ERBB2, CACNA1C, MMP14, COL1A1, VEGFA, EGFR, HCN2, SP1, GSTP1, IGF1R, IGF1, SGMS2, NGFR, ARPC5, PNP, CASP9, KCNH2, PDLIM5, UBA2, MSN, BCL2L1, CCN2, NR2C2, MCL1, ZEB1, FSCN1

Column: 41598_2025_17371_MOESM3_ESM.xlsx-Sheet1-Unnamed_7
Genes (28): PDCD4, MBNL1, CREB1, ZEB1, KL, BCL2L11, SRSF1, MBNL3, TPM1, PPARA, NCOR2, PAX6, KLF4, CDKN2A, AKT1, TRA2B, CDKN1A, MBNL2, RSRC1, TIAM1, PTEN, HOXB3, NF1, TP53, CSMD1, NOTCH1, PIK3CA, NRP2

Column: 41598_2025_17371_MOESM3_ESM.xlsx-Sheet1-Unnamed_8
Genes (28): P4HB, SDHD, TFRC, STMN1, ALDH5A1, BNIP3, RAD52, PTPN1, HOXA9, MCM3, PTBP3, E2F3, PIM1, EFNA3, DDAH1, FOXN3, ISCU, MNT, ATG7, HIF1A, FGFRL1, MRE11, SH3BGRL, LDHA, TWIST1, CPEB2, NPTX1, PLK1

Column: 41598_2025_17371_MOESM3_ESM.xlsx-Sheet1-Unnamed_9
Genes (22): MYC, BCL2L2, TNC, MAPK1, BRCA1, CRKL, UBE2F, PARP1, FOXA2, ID4, POU5F1, PTPRN2, LRG1, RUNX2, IGF1R, TRIM29, SOX4, BIRC5, SP1, ZEB2, RB1, SOX17

Column: 41598_2025_17371_MOESM3_ESM.xlsx-Sheet1-Unnamed_10
Genes (13): GAS1, INPPL1, MYC, PKM, PRKCB, AGO2, BCL2, TNFAIP2, ZFPM2, AKT1, PLPP3, NFATC2, PDGFB

Column: 41598_2025_17371_MOESM3_ESM.xlsx-Sheet1-Unnamed_11
Genes (13): ZEB1, MYC, HMGA2, PCK1, G6PC1, TWIST1, PIM1, CREB1, SRC, XIAP, BCL2, RORA, ABCA1

Column: 41598_2025_17371_MOESM3_ESM.xlsx-Sheet1-Unnamed_12
Genes (10): MECP2, BECN1, RUNX2, NOTCH1, NFATC3, CDK6, CEMIP2, CCN1, THBS1, VEZT

Column: 41598_2025_17371_MOESM3_ESM.xlsx-Sheet1-Unnamed_13
Genes (9): BCL2L11, NKRF, SMAD4, MAP3K5, CDC14A, SNIP1, RUNX3, PTEN, MEOX2

Column: 41598_2025_17371_MOESM3_ESM.xlsx-Sheet1-Unnamed_14
Genes (9): PIK3R1, BMP7, ILK, PIM1, MTDH, CTTN, FZD7, BIRC5, AKT1

Column: 41598_2025_17371_MOESM3_ESM.xlsx-Sheet1-Unnamed_16
Genes (7): GRM3, WNT5A, KRAS, THBS1, MYC, BMI1, SUZ12

Column: 41598_2025_17371_MOESM3_ESM.xlsx-Sheet1-Unnamed_17
Genes (7): CDKN1A, TIMP1, RB1, STAT3, DICER1, FOXF2, PTEN

Column: 41598_2025_17371_MOESM3_ESM.xlsx-Sheet1-Unnamed_18
Genes (7): YAP1, SNAI2, BCL2, CDC14A, MTDH, BCL2L2, IGF1R

Column: 41598_2025_17371_MOESM3_ESM.xlsx-Sheet1-Unnamed_19
Genes (5): TNF, HIPK3, BCL6, FOXA2, CD276
